Paper: PMC4648708
Source: Rummagene, which extracts columns of genes from supplementary tables. Genes are given as human symbols even where the study used another organism, and not in the table's order.

Column: v1.xml-Figure_1-Relevant_genes
Genes (6): CNTNAP2 FMR1 MECP2 NRXN1 PTEN SHANK3
